Paper: PMC6472102
Source: Rummagene, which extracts columns of genes from supplementary tables. Genes are given as human symbols even where the study used another organism, and not in the table's order.

Column: 13046_2019_1163_MOESM2_ESM.docx-0-Gene
Caption: extracted using TRIzol reagents (Takara Bio, Dalian, China) and quantitated by the absorbance at **2**  Table S2. Primers sequences for real-time PCR analysis (DOCX 18 kb)
Genes (6): FOXM1, CCN2, HAS2, GAPDH, COMP, MMP2
